Source: Rummagene, which extracts columns of genes from supplementary tables. Genes are given as human symbols even where the study used another organism, and not in the table's order.

Genes (24): BTN3A2, INKA1, FADS1, SLC2A13, HCAR3, MST1, HLA-DRA, RNASET2, KANSL1, CD244, SLC44A4, ZGPAT, FGF21, HLA-E, INPP5E, FUT1, PDLIM4, P4HA2, C4B, ARL17A, CCDC88B, PLEKHM1, NT5C2, CPEB4
Column: v2.xml-Table_4-Probe-associated_gene

Paper: PMC3888265
